Paper: PMC2676170
Gene lists read by software from the paper's tables and supplementary files (Rummagene). Names were converted to human gene symbols, whatever the organism studied; row order is not kept.

Column: v1.xml-Table_1-Gene
Genes (12): HOXA10, HOXA4, HOXA2, HOXB5, HOXB4, HOXA5, HOXB2, HOXB3, HOXB6, MEIS1, HOXA1, HOXA3
